Paper: PMC12217435
Gene lists read by software from the paper's tables and supplementary files (Rummagene). Names were converted to human gene symbols, whatever the organism studied; row order is not kept.

Column: 41598_2025_Article_4620.nxml-Table_3-Class
Genes (7): C4A C7 C5 C2 C9 C3 C6
